Gene lists read by software from the paper's tables and supplementary files (Rummagene). Names were converted to human gene symbols, whatever the organism studied; row order is not kept.

Genes (12): CD14, CD19, CD22, CD24, CD27, CD38, CD80, CR2, CXCR5, ENTPD1, FAS, NT5E
Column: rmdopen-11-2-s001.docx-0-Antigen

Paper: PMC11987157
